Paper: PMC11548105
Gene lists read by software from the paper's tables and supplementary files (Rummagene). Names were converted to human gene symbols, whatever the organism studied; row order is not kept.

Column: Supplementary_material-Suppl.1-s1.docx-0-Gene
Genes (7): BMAL1 CLOCK GAPDH NR1D1 PER3 TBP TIMELESS
